Gene lists read by software from the paper's tables and supplementary files (Rummagene). Names were converted to human gene symbols, whatever the organism studied; row order is not kept.

Genes (40): AFAP1, COL12A1, COL4A1, COL4A2, COL4A6, COL5A1, COL7A1, DYNC1H1, FBN1, FBN2, FERMT1, FLNA, FLNB, FN1, HSPG2, ITGA2, ITGA3, ITGA5, ITGA6, ITGAV, ITGB4, ITGBL1, LAMA3, LAMA5, LAMB1, LAMB2, LAMB3, LAMC1, LAMC2, LOXL2, MACF1, MMP15, MYH9, MYLK, PLEC, PLXNA2, TLN1, TNC, VCAN, VCL
Column: CAS-116-81.nxml-TABLE_1-ZG16B_induced_extracellular_matrix_related_genes

Genes (8): CLTB, DSTN, KRT14, KRT16, RHOD, S100A4, S100A9, TYSND1
Column: CAS-116-81-s001.pdf-1-S100A8

Paper: PMC11711063
